Source: Rummagene, which extracts columns of genes from supplementary tables. Genes are given as human symbols even where the study used another organism, and not in the table's order.

Genes (6): CCR4, EGFR, ERBB2, CD38, SLAMF7, CD52
Column: antibodies-09-00058.nxml--Target_Antigen
Caption: the Food and Drug Administration (FDA) and European Medicines Agency (EMA) are listed in **Table 1**  Approved unconjugated IgG1 monoclonal antibodies (mAbs) targeting tumor antigenCD20CD38CD52SLAMF7CCR4HER2EGFRGD2

Paper: PMC7709112
